Source: Rummagene, which extracts columns of genes from supplementary tables. Genes are given as human symbols even where the study used another organism, and not in the table's order.

Genes (5): C4A, C6, C5, C3, C7
Column: v1.xml-Table_3-Unnamed_0

Paper: PMC3152633
